Paper: PMC3904347
Gene lists read by software from the paper's tables and supplementary files (Rummagene). Names were converted to human gene symbols, whatever the organism studied; row order is not kept.

Column: gbb0012-0792.nxml--Gene
Caption: Table 2. The strongest associations were observed with ZNF385D (OR = 1.81, P = 5.**4**)  Associations with RD cases in ALSPAC, excluding comorbid LI cases (n = 353)OPA3KIAA0196NUAK1PLEKHA1FAM19A1
Genes (5): PLEKHA1, WASHC5, TAFA1, NUAK1, OPA3

Column: gbb0012-0792-SD2.doc-0-Gene
Caption: P < 0.01 within genes previously implicated in RD and/or LI are presented in **Table S1**
Genes (30): NARS1, CHRNA1, OR6B3, NUP62, TP53TG5, DLEC1, POTEE, GEMIN6, OR5H2, NEK2, OR2AK2, HAUS6, IFIT5, CRYBA4, ACAN, OR2L8, TGM1, OR5H6, ATF5, PPP4R4, DHX30, SIGLEC11, RRAGA, IL4I1, MAP4, UMOD, PGD, OR2T8, PPIF, PKD2
